Source: Rummagene, which extracts columns of genes from supplementary tables. Genes are given as human symbols even where the study used another organism, and not in the table's order.

Genes (8): CRP IL13 FABP2 ATP5MK IL6 CD163 IL1B IL17A
Column: ofaf047_supplementary_data.docx-0-Cytokine

Paper: PMC11879550
